Paper: PMC9207298
Source: Rummagene, which extracts columns of genes from supplementary tables. Genes are given as human symbols even where the study used another organism, and not in the table's order.

Column: mmc2.xlsx-RK-methylsites-Unnamed_1
Caption: TableS1 revised
Genes (652): ACAT1, ACIN1, ACLY, ACO2, ACP1, ACSBG2, ACTA2, ACTB, ACTN1, ADAM9, ADAMTS2, ADAR, AHCTF1, AHNAK, AIMP2, AKAP8, AKAP8L, ALKBH5, ALYREF, AMPD2, ANAPC1, ANKRD17, ANKRD36, ANXA1, ANXA2, ANXA4, API5, APOBR, ARGLU1, ARHGAP32, ARHGEF17, ARHGEF5, ARID1A, ARK2N, ARMC6, ASPM, ATF7IP, ATIC, ATP5F1A, ATXN2, ATXN2L, AUTS2, AVEN, B3GALT6, BAG1, BAG3, BAG4, BCL9L, BCLAF1, BPTF, BRIX1, BTF3, BUD13, BYSL, C11orf68, C1orf35, C4A, C6orf132, CACUL1, CACYBP, CAD, CALM1, CAPRIN1, CBLL1, CBX2, CBX3, CCDC9, CCDC9B, CCNA2, CCNB1IP1, CCT2, CCT4, CCT7, CDC42BPB, CDC42EP1, CDC5L, CDC73, CDK11B, CDK13, CDK9, CDKN2A, CEP350, CHD1L, CHD7, CHERP, CHTOP, CIRBP, CLEC16A, CLGN, CNBP, CNOT11, COG5, COIL, CPS1, CPSF6, CRIP1, CRTC2, CSE1L, CSTF2, CSTF2T, CTBP2, CUL1, CWC15, DCAF10, DCAF6, DCXR, DDI2, DDX17, DDX21, DDX23, DDX31, DDX39A, DDX3X, DDX42, DDX43, DDX46, DDX47, DDX5, DDX51, DDX54, DDX55, DERPC, DHX33, DHX36, DHX9, DIAPH1, DIDO1, DLD, DNAH7, DNM2, DNMT1, DNMT3B, DPYSL3, DROSHA, DSP, DYNC1H1, DYNC1LI2, E2F3, ECHS1, ECPAS, EEF1A1, EEF1A2, EEF1D, EEF1G, EEF2, EFTUD2, EHMT1, EHMT2, EIF2S2, EIF2S3, EIF3D, EIF4B, EIF4E2, EIF4ENIF1, EIF4G1, EIF4G2, EIF4G3, EIF4H, ELAVL1, ENTR1, EP400, EPRS1, ERCC4, ESYT2, ETFB, EWSR1, EXOSC1, EZHIP, FAM120A, FAM120C, FASN, FBL, FBXO7, FLNA, FMR1, FOSL1, FOXK1, FOXK2, FOXRED1, FUBP1, FUBP3, FUS, FXR1, FXR2, G3BP1, G3BP2, GAGE12B, GART, GATAD2A, GATAD2B, GCN1, GDI2, GIGYF2, GIPC1, GLI2, GMIP, GNAI2, GNAI3, GOLGA5, GOLGA6L1, GPS2, GRWD1, GSE1, GTF3C2, H2AC4, H2BC12, H3C1, HCFC1, HLTF, HNRNPA0, HNRNPA1, HNRNPA2B1, HNRNPA3, HNRNPAB, HNRNPCL2, HNRNPD, HNRNPDL, HNRNPF, HNRNPH1, HNRNPH2, HNRNPH3, HNRNPK, HNRNPL, HNRNPM, HNRNPR, HNRNPU, HNRNPUL1, HNRNPUL2, HSP90AA1, HSP90B1, HSPA1A, HSPA2, HSPA4, HSPA5, HSPA8, HSPA9, HSPB1, HTATIP2, HUWE1, HYOU1, IGF2, ILF2, ILF3, ING5, INO80B, INPP5D, IQGAP1, IQSEC2, IRS2, ITGB4, ITPKA, KANK2, KCMF1, KCNAB2, KHDRBS1, KHDRBS3, KHSRP, KIF1C, KIF6, KIN, KLHL7, KMT2B, KMT2C, KMT2D, KNOP1, KRT18, KRT19, KRT7, KRT8, LAMC1, LARP4, LARP4B, LENG8, LIN7B, LMNA, LMNB1, LMO7, LOC102724594, LONP1, LRPPRC, LSG1, LSM11, LSM14B, LSM4, LYRM2, MAML3, MAP2K4, MAP3K20, MAPKAPK2, MAT2A, MATR3, MBD6, MBNL2, MCM5, MDN1, MED12, MED13L, MEF2B, MIA2, MIA3, MIDEAS, MISP, MKI67, MN1, MNX1, MPLKIP, MRE11, MRPS12, MSH3, MSN, MTA1, MTCL1, MTREX, MUC1, MYH1, MYH10, MYH9, MYL6B, MYO1C, MYO9B, NAF1, NANOGNB, NANS, NAP1L1, NAT10, NCBP2, NCBP3, NCOA1, NCOA2, NCOA3, NCOA6, NCOR1, NCOR2, NDUFS2, NEBL, NECAP1, NFATC2, NFIA, NFIB, NFIC, NFIX, NHP2, NIPBL, NOLC1, NONO, NOP56, NPEPPS, NPM1, NR1H2, NR4A3, NUCLEOLIN, NUDT21, NUFIP2, NUMA1, NUMB, NUP133, NUSAP1, OTUD4, P4HB, PABPC1, PABPC4, PABPN1, PAIP1, PAPOLG, PARP1, PATL1, PCBP3, PCF11, PDCD11, PDCD6IP, PDLIM7, PEBP1, PFN1, PGK1, PHF3, PHIP, PHLDB1, PITRM1, PKLR, PKM, PKP3, PLCL2, PLEC, PLEKHA2, PLOD1, PLPBP, PNN, POLR2B, POLR2M, POLR3B, POM121, PPIA, PPIB, PPP1CC, PPP1R10, PPP1R13L, PPP1R1B, PRDX1, PRDX5, PRKDC, PRMT2IP, PRMT7, PROSER2, PRPF19, PRPF38A, PRPF40A, PRPF6, PRPF8, PRR3, PRRC2A, PRRC2B, PRRC2C, PSMC3, PSMC4, PSMD12, PSMF1, PSPC1, PTBP1, PTBP3, PTCD1, PUF60, PURB, PYGL, QKI, QSER1, R3HDM1, RAB34, RABGAP1L, RABL3, RALY, RAN, RANBP2, RAVER1, RBFOX2, RBM10, RBM12B, RBM14, RBM22, RBM26, RBM27, RBM3, RBM33, RBM39, RBM47, RBM7, RBMX, RBMXL1, RC3H1, RERE, RETREG3, REXO1, RFC1, RFC4, RFC5, RGS3, RHBDD2, RLIM, RNPS1, RPIA, RPL12, RPL23, RPL29, RPL36A, RPL4, RPL5, RPRD2, RPS10, RPS18, RPS23, RPS29, RPS5, RRP1B, RTCB, RTN4, RTRAF, RUNX1, RUNX2, RUNX3, SACK1A, SAFB, SAFB2, SALL4, SAMD1, SAMD4B, SAP130, SART3, SCAF11, SCAF4, SCAF8, SCML2, SCYL3, SEL1L2, SERBP1, SET, SETD1A, SETD1B, SETDB1, SF3B2, SFPQ, SHMT1, SHMT2, SIPA1, SLAIN1, SLC25A5, SLC25A6, SLC30A6, SLC39A3, SLC3A2, SLC9A7, SLIRP, SLTM, SMARCA5, SMARCC2, SMARCD1, SMG7, SNIP1, SNRNP40, SNRPA, SNRPB, SNRPD1, SNRPD2, SNRPD3, SNRPN, SNX3, SON, SPEN, SPTAN1, SPTBN1, SREK1, SRF, SRP14, SRRM1, SRRM2, SRRT, SRSF1, SRSF10, SRSF3, SRSF4, SRSF5, SRSF6, SRSF9, SRXN1, SSRP1, STAG2, STAU2, STRAP, SUPT5H, SUPT6H, SVIL, SYNCRIP, TAF15, TAF2, TAF6L, TAF9, TAGLN2, TANC2, TAP1, TARDBP, TCEAL5, TCERG1, TCF19, TCF7, TET2, TFE3, TFEB, TFG, TFIP11, TFPT, THAP11, THRAP3, TJP1, TMCO6, TMEM214, TNIP1, TNRC6B, TOP1, TOP2A, TPD52L1, TPR, TRA2B, TRAF7, TRIM24, TRIM33, TRIM35, TRIM47, TRIP12, TRIP6, TSEN54, TSLIG3B, TSR3, TSSC4, TUBB4A, TUBB4B, TUFM, TXLNG, U2AF1, U2SURP, UBA1, UBAP2, UBAP2L, UBE2M, UFL1, UFM1, USP13, USP54, UTP23, VARS1, VCP, VIM, VIRMA, WAS, WASL, WDR13, WDR33, WDR36, WDR43, WDR70, WIPF1, WIPF2, WIZ, XRCC5, XRCC6, XRN2, YBX1, YBX3, YLPM1, ZBTB10, ZBTB40, ZC3H13, ZC3H18, ZC3H4, ZC3HAV1, ZFAND5, ZFC3H1, ZGPAT, ZMIZ2, ZMYM4, ZNF185, ZNF326, ZNF354A, ZNF407, ZNF451, ZNF516, ZNF579, ZNF598, ZNF638, ZNF644, ZNF692, ZNF74, ZNF768, ZNFX1, ZSWIM8

Column: mmc2.xlsx-RK-methylpeptides-Unnamed_8
Caption: TableS1 revised
Genes (285): ACAT1, ACO2, ADAM9, ADAMTS2, AHNAK, AKAP8, ALYREF, ANAPC1, ANXA1, ARHGEF17, ARHGEF5, AVEN, B3GALT6, BAG3, BAG4, BCLAF1, BRIX1, BTF3, BYSL, C6orf132, CAD, CBX2, CBX3, CCDC9, CCNA2, CCNB1IP1, CDC42BPB, CDC5L, CDC73, CEP350, CHERP, CNBP, CNOT11, COIL, CPSF6, CRIP1, CRTC2, CSTF2T, CTBP2, CUL1, CWC15, DCXR, DDX17, DDX23, DDX42, DDX46, DDX51, DDX55, DERPC, DHX33, DHX9, DIDO1, DNAH7, DPYSL3, DYNC1H1, E2F3, ECHS1, ECPAS, EEF1A2, EEF2, EIF2S2, EIF4E2, EIF4H, EPRS1, EXOSC1, EZHIP, FAM120C, FASN, FBL, FOSL1, FOXK1, FOXRED1, FUBP3, FXR2, G3BP1, GATAD2B, GCN1, GNAI3, GOLGA6L1, GPS2, GRWD1, GTF3C2, H3C1, HLTF, HNRNPA0, HNRNPA1, HNRNPF, HNRNPH1, HNRNPH2, HNRNPL, HNRNPUL2, HSP90B1, HSPA2, HSPA5, HSPA8, HSPA9, HSPB1, IGF2, ILF2, INO80B, IQGAP1, IRS2, ITGB4, ITPKA, KCMF1, KHSRP, KIF1C, KNOP1, KRT18, KRT19, KRT7, LAMC1, LARP4B, LMNB1, LRPPRC, LSG1, LSM11, LSM4, LYRM2, MAML3, MAP3K20, MAPKAPK2, MATR3, MBD6, MCM5, MDN1, MED13L, MIDEAS, MISP, MKI67, MN1, MPLKIP, MRPS12, MSH3, MSN, MTREX, MYH9, MYO9B, NAF1, NANOGNB, NANS, NCBP3, NCOA2, NCOA6, NEBL, NECAP1, NHP2, NOP56, NR1H2, NUCLEOLIN, NUDT21, NUFIP2, NUP133, P4HB, PABPC1, PAIP1, PARP1, PCF11, PDCD11, PEBP1, PFN1, PGK1, PHIP, PLCL2, PLEKHA2, PLPBP, PNN, POLR2B, POM121, PPIB, PPP1R10, PPP1R13L, PPP1R1B, PRDX1, PROSER2, PRPF19, PRPF38A, PRPF8, PRRC2A, PRRC2B, PSMC3, PSMF1, PSPC1, PURB, RAB34, RABL3, RAN, RANBP2, RAVER1, RBM12B, RBM14, RBM27, RBM3, RBM33, RBM47, RBM7, RBMXL1, REXO1, RPIA, RPL23, RPL29, RPL4, RPL5, RPS10, RPS18, RPS23, RPS5, RTCB, RTRAF, SACK1A, SAFB, SAFB2, SAMD1, SAMD4B, SCML2, SETD1A, SF3B2, SFPQ, SIPA1, SLC25A5, SLC25A6, SLC39A3, SLC9A7, SLTM, SMARCA5, SNIP1, SNRPA, SNRPD1, SNRPD3, SPEN, SPTBN1, SRF, SRP14, SRRM2, SRSF1, SRSF4, SRSF9, SRXN1, SSRP1, TAF2, TAF6L, TAP1, TCF19, TFE3, TFIP11, THAP11, THRAP3, TOP1, TPR, TRA2B, TRIP6, TSEN54, TSLIG3B, TSR3, TUBB4A, TUBB4B, TUFM, UBAP2, UBE2M, UFM1, USP13, VARS1, VCP, VIM, VIRMA, WAS, WASL, WDR33, WDR36, WDR43, WDR70, WIPF2, XRCC5, XRCC6, YBX1, ZBTB40, ZC3H18, ZC3H4, ZFAND5, ZNF326, ZNF354A, ZNF516, ZNF579, ZNF74, ZNF768

Column: mmc2.xlsx-RK-methylpeps-ambiguous-Unnamed_8
Caption: TableS1 revised
Genes (412): ACIN1, ACLY, ACP1, ACSBG2, ACTA2, ACTB, ACTN1, ADAR, AHCTF1, AIMP2, AKAP8L, ALKBH5, AMPD2, ANKRD17, ANKRD36, ANXA2, ANXA4, API5, APOBR, ARGLU1, ARHGAP32, ARID1A, ARK2N, ARMC6, ASPM, ATF7IP, ATIC, ATP5F1A, ATXN2, ATXN2L, AUTS2, BAG1, BAG4, BCL9L, BCLAF1, BPTF, BUD13, C11orf68, C1orf35, C4A, CACUL1, CACYBP, CALM1, CAPRIN1, CBLL1, CCDC9B, CCT2, CCT4, CCT7, CDC42EP1, CDK11B, CDK13, CDK9, CDKN2A, CHD1L, CHD7, CHTOP, CIRBP, CLEC16A, CLGN, CNBP, COG5, CPS1, CPSF6, CSE1L, CSTF2, DCAF10, DCAF6, DDI2, DDX17, DDX21, DDX31, DDX39A, DDX3X, DDX43, DDX47, DDX5, DDX54, DHX36, DHX9, DIAPH1, DLD, DNM2, DNMT1, DNMT3B, DROSHA, DSP, DYNC1LI2, EEF1A1, EEF1A2, EEF1D, EEF1G, EFTUD2, EHMT1, EHMT2, EIF2S3, EIF3D, EIF4B, EIF4ENIF1, EIF4G1, EIF4G2, EIF4G3, EIF4H, ELAVL1, ENTR1, EP400, ERCC4, ESYT2, ETFB, EWSR1, FAM120A, FBXO7, FLNA, FMR1, FOXK2, FUBP1, FUS, FXR1, G3BP2, GAGE12B, GART, GATAD2A, GATAD2B, GDI2, GIGYF2, GIPC1, GLI2, GMIP, GNAI2, GOLGA5, GSE1, H2AC4, H2BC12, H3C1, HCFC1, HNRNPA1, HNRNPA2B1, HNRNPA3, HNRNPAB, HNRNPCL2, HNRNPD, HNRNPDL, HNRNPH1, HNRNPH3, HNRNPK, HNRNPL, HNRNPM, HNRNPR, HNRNPU, HNRNPUL1, HSP90AA1, HSPA1A, HSPA4, HSPA8, HTATIP2, HUWE1, HYOU1, ILF3, ING5, INPP5D, IQSEC2, KANK2, KCNAB2, KHDRBS1, KHDRBS3, KIF6, KIN, KLHL7, KMT2B, KMT2C, KMT2D, KRT8, LARP4, LENG8, LIN7B, LMNA, LMO7, LOC102724594, LONP1, LSM14B, MAP2K4, MAT2A, MBNL2, MED12, MEF2B, MIA2, MIA3, MKI67, MNX1, MRE11, MTA1, MTCL1, MUC1, MYH1, MYH10, MYH9, MYL6B, MYO1C, NAP1L1, NAT10, NCBP2, NCOA1, NCOA3, NCOR1, NCOR2, NDUFS2, NEBL, NFATC2, NFIA, NFIB, NFIC, NFIX, NIPBL, NOLC1, NONO, NPEPPS, NPM1, NR4A3, NUCLEOLIN, NUMA1, NUMB, NUSAP1, OTUD4, PABPC1, PABPC4, PABPN1, PAPOLG, PATL1, PCBP3, PDCD6IP, PDLIM7, PGK1, PHF3, PHLDB1, PITRM1, PKLR, PKM, PKP3, PLEC, PLOD1, POLR2M, POLR3B, PPIA, PPP1CC, PRDX5, PRKDC, PRMT2IP, PRMT7, PROSER2, PRPF40A, PRPF6, PRR3, PRRC2A, PRRC2B, PRRC2C, PSMC4, PSMD12, PSPC1, PTBP1, PTBP3, PTCD1, PUF60, PYGL, QKI, QSER1, R3HDM1, RABGAP1L, RALY, RANBP2, RAVER1, RBFOX2, RBM10, RBM14, RBM22, RBM26, RBM39, RBM47, RBMX, RBMXL1, RC3H1, RERE, RETREG3, RFC1, RFC4, RFC5, RGS3, RHBDD2, RLIM, RNPS1, RPL12, RPL36A, RPRD2, RPS10, RPS29, RRP1B, RTN4, RUNX1, RUNX2, RUNX3, SAFB, SALL4, SAP130, SART3, SCAF11, SCAF4, SCAF8, SCYL3, SEL1L2, SERBP1, SET, SETD1B, SETDB1, SFPQ, SHMT1, SHMT2, SLAIN1, SLC25A5, SLC30A6, SLC3A2, SLIRP, SMARCC2, SMARCD1, SMG7, SNRNP40, SNRPB, SNRPD2, SNRPD3, SNRPN, SNX3, SON, SPTAN1, SPTBN1, SREK1, SRRM1, SRRM2, SRRT, SRSF1, SRSF10, SRSF3, SRSF5, SRSF6, SRSF9, STAG2, STAU2, STRAP, SUPT5H, SUPT6H, SVIL, SYNCRIP, TAF15, TAF9, TAGLN2, TANC2, TARDBP, TCEAL5, TCERG1, TCF7, TET2, TFEB, TFG, TFPT, TJP1, TMCO6, TMEM214, TNIP1, TNRC6B, TOP2A, TPD52L1, TPR, TRA2B, TRAF7, TRIM24, TRIM33, TRIM35, TRIM47, TRIP12, TRIP6, TSSC4, TUBB4B, TXLNG, U2AF1, U2SURP, UBA1, UBAP2L, UFL1, USP54, UTP23, VIRMA, WDR13, WDR33, WIPF1, WIZ, XRN2, YBX3, YLPM1, ZBTB10, ZC3H13, ZC3HAV1, ZFC3H1, ZGPAT, ZMIZ2, ZMYM4, ZNF185, ZNF326, ZNF407, ZNF451, ZNF598, ZNF638, ZNF644, ZNF692, ZNFX1, ZSWIM8

Column: mmc2.xlsx-RKDENQSTH-methylsites-Unnamed_1
Caption: TableS1 revised
Genes (46): ACTB, ALYREF, CHTOP, CRIP1, DDX5, EEF1A1, EEF2, EWSR1, G3BP1, H2AC11, H2AX, H2BC12, H3C1, H4C1, HEXB, HNRNPA0, HNRNPA1, HNRNPAB, HNRNPD, HNRNPDL, HNRNPH1, HNRNPK, HNRNPU, HNRNPUL1, HSPA1A, HSPA5, HSPA8, ILF3, KHDRBS1, PABPC1, PRPF8, RBM27, RBM3, RPS10, SF3B2, SFPQ, SLC25A5, SNRPB, TAF15, THRAP3, TRA2B, VCP, YLPM1, ZC3H15, ZC3H18, ZNF326

Column: mmc2.xlsx-RKDENQSTH-methylpeptides-Unnamed_3
Caption: TableS1 revised
Genes (22): ALYREF, CRIP1, EEF2, G3BP1, H2AX, H4C1, HEXB, HNRNPA0, HNRNPH1, HSPA5, HSPA8, PABPC1, PRPF8, RBM27, RBM3, RPS10, SF3B2, THRAP3, VCP, ZC3H15, ZC3H18, ZNF326

Column: mmc2.xlsx-RKDENQSTH-methylpeps-ambiguous-Unnamed_3
Caption: TableS1 revised
Genes (25): ACTB, CHTOP, DDX5, EEF1A1, EWSR1, H2AC11, H2BC12, H3C1, HNRNPA1, HNRNPAB, HNRNPD, HNRNPDL, HNRNPK, HNRNPU, HNRNPUL1, HSPA1A, ILF3, KHDRBS1, SFPQ, SLC25A5, SNRPB, TAF15, TRA2B, YLPM1, ZNF326
